Paper: PMC4989900
Gene lists read by software from the paper's tables and supplementary files (Rummagene). Names were converted to human gene symbols, whatever the organism studied; row order is not kept.

Column: 12920_2016_194_MOESM1_ESM.xls-Table_S1-Table_S1_Lists_of_differentially_expressed_genes_of_each_dataset_GSE14671_GSE2535_and_GSE33224
Genes (531): PRKCD, IRF5, SLC13A2, SGSH, CLU, SRI, LY86, PGD, GALNT3, PPP4R1, TFEB, ACTR1A, TIMM44, RXYLT1, SAR1A, TRIB1, ANXA2, PDPK1, SP1, CYP27A1, CTSG, CRACDL, VPS41, LIN7A, KBTBD11, CEBPB, CFP, SLC5A5, SLC30A1, FOXN1, G0S2, PYGM, BEST1, LYST, ZDHHC18, TNNI2, GRN, WFS1, FCAR, PEX11A, CREBZF, NAPA, SH3BP5, LRP1, MAP3K1, PITPNA, SKP2, NUP93, BTG1, LRP8, ST6GALNAC2, PLAGL1, CTSD, BRME1, ITPR1, GCM1, ISG20, MCM5, NKG7, ALOX5, CD4, LPAR2, ABCA5, IFT25, EBAG9, REEP5, TLR2, ACADM, WIPI2, MAP3K3, MKNK2, MGAT2, MS4A3, PRKACA, E2F1, ACOX2, ENTPD1, KAT5, RPL3L, ADNP, TMEM131, SACM1L, RAD52, GAS7, PSMD4, PKP3, TAF1B, RPS25, FAM3C, MXD1, INPP5K, ICOS, EIF1AX, UCKL1, OSTF1, HLA-DPA1, CSTA, ANKRD46, PHKG2, PPFIBP2, CLIC2, CLPS, PDCD2, CFAP20, CDS2, LYPLA1, XPO6, CSTF2T, SLC61A1, CEACAM3, VCP, CLMN, GTPBP1, SH3GL3, TPP1, CLTCL1, RIMS3, FCN1, VPS39, GYG1, EVI2B, STK16, PSMD11, BET1, NCF2, C6orf120, S100A10, CYRIA, KDM7A, AOAH, GGA2, GABARAP, CEACAM4, RGL2, SLC25A12, DGKD, ARL4C, INTS10, BCL6, CD2BP2, VAT1, PLOD2, SEC22B, SIRPB1, POLG2, SERP1, SUOX, NCR1, COG5, SOCS2, B4GALT1, SS18L1, RNPEP, GSN, DUSP2, ANXA7, STX3, BAG1, GALNS, SLC9A8, SLC22A4, ANPEP, CD37, SMPD1, STX4, SNRPE, MBD4, CSF2RA, GUCY1B1, COX11, AASDHPPT, AZU1, ZNF140, TYMP, SULT1B1, RBM38, HERC4, CRHR2, HCN2, CDA, GRK5, FCER1A, CTSS, LASP1, TGDS, ADM, TMEM158, CXCR4, CFHR3, LILRB3, MAPKAPK2, RPL31, NADK, ZNF141, CBFA2T2, ENTPD4, SMAD5, ZBTB43, ARG1, ARHGAP26, PLEKHG3, ACSL1, PSMD13, CD14, TRIM37, RALY, BUD23, ATP6V0B, NCLN, AMH, SSX5, ATP6V0D1, MAP4K4, ALOX5AP, RAB5C, CHD8, LGALS3, DAPK2, TXNIP, CCNG1, MED7, PARP3, FGR, EVPL, TTF1, PRPF31, PLAGL2, PRPF3, SIRPA, FUT4, ITGAM, CD48, SGCB, MGAM, IL4R, PRKACB, TAGLN, PRKAB1, NAMPT, MPO, TPM3, TRAFD1, AP4S1, ST3GAL4, EHD1, BASP1, TEX261, F5, TATDN2, SUMO2, PLA2G4A, EIF2B5, PTPN4, NOC2L, EZR, CTRL, TDRD3, HMOX1, KIF3B, ZNHIT3, CALCOCO2, IQSEC1, HAL, LILRA2, ZNF189, TIPRL, ABCC6, RFX5, VCAN, MARCO, IGSF6, UGCG, IDH2, TOM1, ITGAX, TFEC, PKD1, MCF2, RGS2, PTPRE, IFNGR1, UPP1, YKT6, SLC5A3, ZDHHC3, NGF, STX8, PMM1, SCYL3, FCMR, ZNF80, NCOA6, TLE3, P4HB, DMTF1, CA4, EIF4EBP2, STON1, HLX, HMCES, GPX7, RAF1, POLE3, PLEKHO2, MMP25, MED21, CHKA, IL13RA1, PRMT2IP, CEACAM1, RPS6KB2, ALG13, SFN, GPD1, P2RY2, PTPN13, FOXO3, CFD, LAPTM4B, HLA-G, TLR3, NISCH, MYO1F, NDUFC1, CHST7, TYROBP, TCEAL1, B4GALT3, OASL, OMG, RPL41, STK38, ABCE1, NOL7, MAP2K3, DDX6, SSH1, TXNRD1, IFI27, ACVR1, BMP2K, PI3, C2CD5, LRP3, SMARCA5, KIAA0513, S100P, ST6GALNAC4, MAP2K4, SDHA, IL17RA, CCR7, VAMP3, PINK1, S100A9, ABCF3, FCER1G, SSTR3, PPP2R5A, ZNF623, RTN1, TLE4, CSNK1D, S100A12, GNMT, ATP6V1H, QSOX1, IMPA1, SERPINB10, DFFB, RPS8, CD68, OSBPL2, DARS1, SGMS1, TCFL5, MYL4, NRL, CDKN2D, CLP1, CHIT1, TUBA4A, ARG2, SNN, SAMHD1, GUSB, MRPS14, PLAUR, CNOT3, HOMER3, LILRA3, ARF6, WIPI1, IL1B, TM2D1, DDX28, TNFRSF1B, KIF3A, RASA1, ZNF787, VDR, CDR2, ATG9A, LYZ, MPI, FANCL, CYTH1, DGKQ, PIGF, RAPGEF1, PCYT1A, BCL7A, NDRG1, PSAP, NEK7, TPD52L1, DHX8, TMC6, IL7, MCM7, TCIRG1, EEF2, IRS2, PPWD1, IFI30, HINT1, ETS1, FCGRT, SRF, KIR3DL1, GM2A, SERPINA1, RPS6KA3, RBM12, ITGB2, RPL22, DGCR6L, GLMN, ZNF146, CHAF1A, GRM2, AKAP8, NLRP1, KCNG1, NINJ1, ACHE, HIP1R, HK3, ARRB2, TNFRSF10C, SEC14L1, HP, RXRA, FPR1, CPD, GRK6, EID1, DLK1, MNDA, KLF7, GPI, EEA1, SEC23A, NPAT, PTGDS, RPL17, DNMBP, SLC11A1, PDXK, PDLIM7, SCO2, HDLBP, EEF1B2, CTSC, ABAT, CES1, ADORA2B, MEF2C, SUMO3, RPS24, CPVL, CD93, AAK1, CAMSAP1, DNM3, ATOSB, ADRA2A, BAZ2A, RAB27A, MEIS1, KLRC4, ATP5PF, FAM216A, CREB3, ZNF117, PCBD1, SIGLEC7, PLA2G5, SRGN, MPHOSPH9, CBFA2T3, CYBB, LY9, CTSH, MAPK13, GPER1, RAB27B, IL10RA, PEX3, ARMCX2, ILRUN, FOLR3, SEPTIN9, ZNF239, VEGFC, TM4SF1, MPHOSPH6, E2F2, EMC2, MMRN1, CD1C, ALAS2, TERT, TPD52L2, TKT, ITM2A, BAP1, WARS1, CLN5, IGF2R, SLC7A7

Column: 12920_2016_194_MOESM1_ESM.xls-Table_S1-Unnamed_5
Genes (133): FSTL3, NONO, DUSP8, SNAPC5, PTPN22, ANXA6, MSH3, ZNF250, LIN37, GBP1, KATNA1, LST1, ZMPSTE24, RYR1, MTX2, NAP1L3, SUOX, CCL2, MID2, SDHC, BABAM2, GABPB1, SERINC5, RAPGEF1, IRAG2, GMPR, IQCB1, MAT2A, CTSS, PTPRM, RAP2A, NAT9, RSAD2, EZR, PTGS1, CCR7, SMAD1, NUMA1, AGPS, DUSP3, BCAR3, SEC24B, VPS45, GNRH1, NEU1, CD48, SIGMAR1, EIF1, ATN1, SPINT1, PPP1R10, DCTD, SERPINA1, DDX42, DDB2, ACTC1, MMP17, CD79A, SPARC, LRPAP1, MFN1, TWF1, CCR6, GSAP, SLC19A1, RBPJ, PIEZO1, IL18R1, BPGM, PARP3, BEST1, RPL10A, SMARCD3, IMPA2, S100A2, EPB41L3, CCT6B, DIAPH1, AURKA, NDUFB5, ZNF410, TUBB, SUMO3, HDAC3, DMAC2L, CALR, SMC3, LCP2, PRICKLE3, FAU, APOBEC3G, PKNOX1, CCT4, SELENOW, VTN, NDUFA9, LAMP2, ARL4D, ZNF821, PSMC4, ALAS2, KRT19, CCDC22, LBR, GLO1, BFSP1, RNF40, GFRA3, MYBPC3, H2AC6, KCNG1, FADS1, RPS8, IFIH1, KARS1, ACAP2, TTC3, TBC1D2B, RPS29, MEF2D, DEK, MDM4, EEA1, ARHGDIB, ITGB5, BBS4, ARL2, GBF1, DHX15, RHOBTB1, TNRC6B, ARL3, MMP11

Column: 12920_2016_194_MOESM1_ESM.xls-Table_S1-Unnamed_9
Genes (615): HSP90B1, LTA, SERTAD2, ITGA6, CAPZA1, KRT76, S100A5, KLF10, PPFIA1, ADAMTSL2, COL7A1, INSR, HK2, LAPTM4A, BAX, SNRNP35, ECPAS, ATP6V1H, BCS1L, HTR1B, SHC1, NCSTN, MGRN1, CHRD, DEPDC5, APBA2, FOSL2, EBP, ARMCX2, MYO5A, SPTBN2, ATP6V1G1, MYLK, ITGB3BP, CAD, BCL7B, VPS13A, SOS1, ITM2A, HCFC1, H1-1, ITGB5, SAMD4A, BAG1, TMPRSS2, ALOX15B, IGF2BP3, CCDC9, CTNNA1, IRF9, JAM3, ANP32B, IFI44, EPHX2, PLCB3, CTSC, RASGRP3, FBP1, IP6K1, ALDH1B1, PPIB, AHCYL1, RBBP4, MAGEB2, RBM8A, HMGB1, RCAN1, SH2B3, TRAT1, RCE1, UBAC1, CBARP, CCIN, PACRG, ELL, HNRNPU, NCOA4, AK1, MLX, ERLIN2, PAWR, CTNNB1, PCBD1, IGLL1, HAX1, SPR, RWDD2A, SELPLG, LILRA1, ID1, SELL, CYBB, HTATIP2, H6PD, CBR1, CCT3, HSP90AB1, TFR2, HCLS1, MAPK7, AHCTF1, GM2A, EIF2B2, NPPB, MT1F, SYNJ1, C5orf15, CEBPG, POLR2I, ADAR, EPB41L2, IMPDH1, SRM, MLLT11, SRF, TEAD1, GPRIN2, OR2H2, CCT2, RNF11, P3H3, IFT88, ZBTB24, RYK, FANCA, TNR, THEMIS2, PFKFB3, SERPINI2, TRAP1, LEPROTL1, CCNG1, TMEM131, ABLIM1, SERPING1, GRIN2C, RYBP, OFD1, HTR7, MARCO, ABCC6, SSPN, CTF1, HSF4, FEM1B, YIPF2, BLK, MLH3, GPR12, CTDP1, GNB5, CTSH, RPS3, ITGB2, EIF4EBP2, C2CD2L, AIF1, PKIG, BFSP2, GRAMD4, CYP51A1, WDR1, HBEGF, IFI6, PDE1B, ZNF428, SMCHD1, MLF2, PSAP, RASSF2, GALNT2, PSMF1, LAMP1, PROP1, SUMO1, CCDC106, RPA1, CRYAB, ATP6V0E2, MAP3K9, DMXL2, C1R, RGS10, LSM5, EIF4A1, PRELP, ADRA1D, ATP2A3, CALM3, IL7, GPR35, RAC1, STAT5B, TCL1A, EEF1G, BLVRA, TYMP, ACLY, ACOX3, RPS5, HIBCH, MAP4K4, SIN3B, VIM, PTGDS, PRMT3, PAPOLA, ZNF324, FUT8, MGMT, GNL2, KRR1, HSPE1, BLNK, PITPNA, SND1, CTBP1, MADD, DNAJB12, BAZ2A, RAB11A, KYAT1, IVNS1ABP, TOP3A, APLP2, HSD17B8, ABI2, NOVA2, LMO1, ASTN2, CTSB, ANAPC5, SLC3A2, CD19, FLT3, ZNF22, ZNF24, SNU13, H2BC13, IRAK3, GNG11, CDK7, PITX3, CSTB, TMEM41B, CTSZ, CYTH2, IRAG2, TLE1, S100A4, KIAA0930, ITGB1, TJP3, GSK3A, JCHAIN, GUSB, SLC25A20, TP53BP2, GNAZ, ZNF268, HNRNPL, FOXK2, PFDN6, NID1, SALL2, LAGE3, RBM14, BCL7A, TGFB1, PPP1R13B, ITIH1, P2RX5, SEC14L2, MAN2B1, OXT, TNFRSF17, RNF167, PML, SLC49A3, CD79B, SNX27, PYGB, CAPG, DMTF1, NFKBIE, AMH, FGD1, ENO2, ALDH2, CD226, NRAS, CDKN1B, RPL27, SETD3, CFP, EIF5, CCL21, GGA3, HMBS, PGGT1B, PSMC1, GCM1, LGALS3, SKP1, DAD1, SERPINB8, CXCR5, ILF2, RIPK2, RPL4, CBX4, RAB35, RPE, SLC30A3, GNG7, BET1, PSMD12, TK2, U2AF1, ETFA, SCRN1, NRGN, DDN, TRIM13, FUT5, HIRA, CTSL, SSTR3, CD300A, NPHP4, MUC1, ATPAF2, F5, FCGR2B, TGDS, P2RY6, FAM89B, GNA13, KYNU, RHOH, GPR107, CLEC3B, DAPK1, MARCKS, PTGER4, MRPL33, TRIB2, PLAG1, P2RY10, STK4, GPR176, CTBP2, PLXND1, SSR4, PBX2, VNN1, SLC30A1, DAZAP2, DIAPH2, LRRC42, SNX15, GIT2, DNAJC7, FKBP15, TGOLN2, LASP1, LY6G6C, SMARCD3, RNF139, DOCK2, PGM3, EIF1, LRRN2, MUC6, FGR, TEX261, GSTT1, AAK1, MMP11, GRK2, RNPEP, BNIP3, ARHGAP5, QKI, ARHGAP1, H1-3, GANAB, PHACTR2, GOLGA8A, FAM131A, SFTPC, OAS1, NDST2, ATP5PD, SUMO3, ADRA2A, ARFIP2, SH3GL3, RPL14, PRKAR2B, ARRB2, MSI1, SOD1, VCAN, RPL35, CLCN6, NEU1, COPA, CLSTN3, NPC2, MYO1A, NLRP3, PNN, PAK2, ATF5, IRF5, TUBB2A, ARFGAP3, KRT15, PIM2, MS4A1, MX2, FCMR, RBBP5, NR1H3, SLC30A4, ZNF165, TNNI1, OPRL1, TAF6L, PTOV1, PSMD1, UBXN4, ELF1, WIPF1, RFPL1, WAS, GATM, UQCRH, CD40LG, SNAPC3, CHRDL1, SRP54, SIAH1, ODC1, CRYBB2, HDAC4, KIAA0232, IL15, SMPD1, DNAJC13, PRPH, MAPK11, INS, CES2, SSBP2, ALOX12, ELF4, NBL1, CALCOCO2, DUSP4, DYRK1A, ATRN, ABR, CCL2, P2RY14, ZNF175, WDR73, SRGAP2, AKT2, TPD52, CASP6, SLC38A10, CHMP1A, HSP90AA1, DPYSL2, FZD1, CPM, TBX10, GRAP2, ARMCX6, OXSR1, POU2AF1, IGF2R, LDHB, GRIK5, CTH, SLC9A8, ANG, GNS, MEF2C, ADGRB2, KHDC4, FZR1, MAP4K5, SRD5A1, ABCG1, TFAP2C, RAB11B, ACYP1, CLCN1, ZMYM4, RASL10A, PCGF2, PF4V1, LSM1, FEM1C, AARS1, URM1, IARS1, PLA2G7, CAMKK2, AANAT, TFCP2, PSME3, H2BC14, SPIB, FCGRT, LAIR2, PCGF3, TNNI2, ACOX2, FCN1, DPF2, WBP1L, STK17A, HRC, LCP1, AOAH, TFEC, PFN1, VWA8, SLC6A5, YWHAB, TBXT, NACC2, LRP1, SNAPC2, ARG2, PSEN1, WSB2, ADPRH, GAMT, NFYA, PLEKHB2, STAT1, COLGALT2, COX5B, HAAO, EMP1, RPS4X, SLC7A7, TOR1B, CGGBP1, VEGFB, PDK1, BICD1, FBL, MPL, CLP1, FUBP1, MX1, TNFAIP2, RSAD2, RPLP0, ENOSF1, PRRC1, IFI30, HIPK1, SLC25A17, ALPI, GOLGA2, IRGC, PTGER2, PLCB2, CAMLG, AHCYL2, TGFBI, PARP3, DENND5A, GRM2, TIA1, CD84, HNRNPA0, KIF2A, MFNG, MEA1, USP20, ACKR5, MLLT3, TATDN2, PPP2R5B, CNR2, ESRRA, H1-4, E2F4, MADCAM1, DDX17, MYL5, FUCA1, MSN, RDH5, NAP1L1, GRB2, RSRP1, MAST1, ZFX, MT1X, DELE1, SEC16A, SHB, CLU, UMOD, KCNQ1, ACTB
